Paper: PMC11133839
Gene lists read by software from the paper's tables and supplementary files (Rummagene). Names were converted to human gene symbols, whatever the organism studied; row order is not kept.

Column: main.nxml--Unnamed_0; mmc2.pdf-36-Unnamed_0
Genes (5): NCAM1, CD34, SOX2, SOX10, NGFR
